Source: Rummagene, which extracts columns of genes from supplementary tables. Genes are given as human symbols even where the study used another organism, and not in the table's order.

Genes (8): ATP2A2, ATP2A3, ATP2B1, ITPR2, ORAI1, P2RY12, P2RY13, STIM1
Column: elife-73021-fig2-data1.xlsx-Fig_2_Supp_1_Panel_D-E-Unnamed_10
Caption: Higher sensitivity of TREM2 knockout (KO) microglia to ADP is driven by increased purinergic receptor expression.In this dataset, the results of ADP stimulation in 0 Ca2+, dose curve of ADP in wild type (WT) and TREM2 KO, P2Y receptor expression, expression of key calcium signaling proteins, and inhibition of P2Y receptors are included

Paper: PMC8906810
